Gene lists read by software from the paper's tables and supplementary files (Rummagene). Names were converted to human gene symbols, whatever the organism studied; row order is not kept.

Genes (5): ARX, WNT6, AMZ1, GAREM2, DMRTA2
Column: ijms-26-00452.nxml-Table_2-Gene

Paper: PMC11765164
